Source: Rummagene, which extracts columns of genes from supplementary tables. Genes are given as human symbols even where the study used another organism, and not in the table's order.

Genes (394): OTUD5, PSME3IP1, POLR2K, DYNLL1, ANXA13, RNF181, ARL6IP4, INCENP, BAZ1A, PPP1R18, AKAP1, GRPEL2, UCK1, ZCCHC8, MGST3, AEN, SELENOK, NT5C3A, FERRY3, STEEP1, IREB2, DDX41, PSMG1, AMD1, NFATC2IP, ACP1, GPN1, POLR3G, ZDHHC4, NSA2, NOLC1, MCM10, GNL2, JUNB, GPALPP1, MIB1, HOMER3, NOC2L, NUSAP1, NKAPD1, TMEM129, CUL4A, SACM1L, JRK, SERPINA3, KIN, ALKBH8, TIMELESS, FNDC3B, BCL10, COL6A3, UFM1, ZNF787, TDP2, TTF1, RBM5, SURF4, ZFAND2A, KRT7, CCDC9, SREBF1, CCN1, USP54, CDCA3, NPAT, DNAJB6, PMM2, PKHD1L1, PLK1, NSMCE3, FBXO11, ATAD2B, SNRPC, SLU7, CD82, NPC2, MAFF, SRRM2, PHF14, AMOTL2, BOD1, ATAD2, HPCAL1, MAFG, ZSCAN25, NSRP1, CCDC137, NFYC, PLEKHB2, PPP2R1B, SURF6, DPH6, LSM7, GABPA, PHF23, NAA30, SERPINB8, UBE2T, PRKAB1, ATN1, RWDD1, CDC123, ANLN, CDCA2, UCK2, ANKLE2, SPAG1, SP100, ZNF593, EBNA1BP2, SHCBP1, BRIX1, FYTTD1, UNC13D, BLVRB, CENPE, TRIM44, HMMR, PRKAG1, HNRNPA1, CEBPB, RPL23, TMA16, KIAA0930, NOP53, GTF3C3, CFAP20, NEDD4L, KIF20B, SETD7, STK26, BRD1, RBIS, SZRD1, TMEM160, ZC3H8, RPGR, EFNB1, COX7A2L, XYLB, SHC1, SLX9, CIZ1, BBC3, MIS18BP1, SLC7A5, UBXN1, PODXL, CHURC1, MED7, ELOB, CLK3, URB1, SGO2, ELL, HSF1, NOAZFP, PROSER2, UBE2C, COL1A1, RIOX2, GSTA4, TEX264, IFRD1, SQSTM1, BUB1B, CDCA8, ZSCAN26, NUP188, RSRC2, MLH1, CRABP2, NECAP2, RRP9, CDCA7L, NF2, GPRASP2, TIAL1, CCDC86, ARMC5, RLIM, FBXO3, GTF2B, VPS26A, POLR2H, MCL1, NFX1, EGFR, DMAC2, HMG20B, ARMC6, CDKN1A, STX1A, EMG1, MDC1, HMGCR, RAVER1, PRC1, TUBB4B, CDC20, MAGEA12, TXLNG, NRAS, MBNL2, CNOT4, RAB4B, ZNF608, HNRNPM, UBE2E1, BIRC2, SESN2, NAA50, SOAT1, SAP130, LSM2, PRRC1, MACO1, SMPDL3B, NEDD4, SDE2, SRFBP1, AVEN, WTAP, NMD3, COL4A1, GABARAPL2, CCDC90B, UTP25, MNAT1, SEPTIN2, RAB9A, DNASE1L1, DCAF15, PPP4R3A, FAR1, POLR2J, FOXJ2, SNIP1, STX3, ELOA, C5orf22, CHCHD6, CCDC14, BUB1, MAX, MSL2, TRIM56, CHCHD3, MED6, CNIH4, RSRC1, ZFP36L1, XRCC4, LTBP2, CENPH, UBE2W, OXSR1, DAB2, UBE2E2, MAGEA1, SMPD1, TNFRSF10B, MNT, NXN, ENPP4, IRF2BP2, ZGPAT, DNAJB5, NAF1, SLC1A4, GNL3L, WWTR1, INTS7, CTH, SPPL2A, CDK7, CSTA, CDC34, BRPF1, CCDC43, RSL1D1, WBP4, TOMM40, SARDH, UBE2S, CCND2, ATF3, ESF1, CARMIL2, STYX, SDAD1, MTFP1, KLHL21, TIPRL, BCL7C, CLP1, RND3, SLBP, CMC2, PCOLCE, GTPBP3, IPPK, GRPEL1, HK2, RAD51C, CDC7, NFIL3, NGDN, RBMS1, RNF115, TCOF1, RAB5A, TTC14, SFPQ, TFIP11, MEF2D, EXOSC9, PSTPIP2, IGBP1, CCND1, PNO1, CENPF, ARL8A, RRP15, SMTN, CBLB, TAF7, KDM5A, MICAL2, TAF11, TRIB1, UBE2D1, UBXN4, PRDM2, ARG2, PINX1, NPM1, GON7, YRDC, TXNIP, GGA1, MID1IP1, DCAF7, ID1, RNF216, NDUFA12, SFSWAP, STK17A, CDCA5, FRMD6, TK1, GLCE, PCM1, NDUFAB1, ZNHIT6, RPS27A, EAPP, YBX3, FSAF1, TUBA1C, INTS2, MRPS6, REPS1, CLSPN, TAF1C, TRABD, CDC25B, CD58, CLK1, ATG5, PTS, MORC2, GOLM1, BCAR3, UTP3, C14orf119, BTF3, NKIRAS1, LSM3, VTI1A, MIER1, RBL1, RLIG1, TCF25, UBE2V1, ETS1, GMEB1, CWC25, BLM, CD34, RHOC, MUL1, FAM107B, S100A10
Column: 42003_2024_6803_MOESM4_ESM.xlsx-Final_hit_lists_for_analysis-E2D1_aCS3V33R_hits

Genes (379): RPS17, USP54, CLSTN1, ESCO2, RNPC3, PNISR, ETS1, TDP2, DNAJB1, RAB8A, RNF111, RSL24D1, CDC7, DYNLL2, H1-10, SRFBP1, CBX8, SERPINB8, PIK3R1, PICK1, UXS1, ZNF608, TF, RND3, CYTH3, TRPC4AP, ZNF691, TBC1D25, INTS1, HJURP, INTS4, RNF11, CTNNAL1, BUB1, NPC2, HM13, TPX2, DNAJC24, S100A10, UBE2B, RHBDF2, SQSTM1, EFNB3, DCAF10, HMCES, IDS, PDXK, FBXO11, COL5A1, DTD2, CCDC90B, EIF3E, DLGAP5, ZFAND2A, LDLRAP1, GTF3C3, CALR, MRPL21, ATAD2, UBE2C, NUSAP1, GADD45GIP1, DDHD1, H2AC21, NGDN, PHLDB2, NFYC, MAGEA6, TIMELESS, MSANTD2, NDUFAF5, TXN2, LAGE3, RETREG3, ASXL1, DROSHA, JMJD1C, PLK1, PTOV1, POLR2K, KIF13A, ABCB1, ENPP4, DERL1, CIZ1, UBE2D1, FYTTD1, HNRNPDL, SRSF7, WBP2, BOLA1, KIF18B, MRPS11, SIRT2, GNL3L, FOXO3, CDC20, MARCHF6, CDC27, TUBA1B, NFKBIA, POLR2H, ACTR6, ATF3, MT2A, CDKN1B, HYCC1, CTSV, MMP3, MAP3K1, MAFF, CDK4, NCAPG2, HMOX1, ATAD2B, LAMB3, DCBLD2, ELOB, INTS7, ARL8A, MAK16, DCAF4, NUP188, CHD3, CCDC9B, COQ4, FAR1, CCNB1, BRIX1, CCNY, ZWINT, SAP30, TICRR, STX1A, TPP1, CDCA8, PLEKHG2, KIAA0319L, MINK1, COL1A1, DNAJC1, CACYBP, CASP2, USP22, XRCC4, ATP13A1, ETNK1, TAF1C, CLU, MSI1, CENPQ, IRF3, DNASE1L1, CPSF1, PSME4, PHLDB1, CUL7, RABL3, NDUFAB1, DZIP3, BIRC2, UNG, TFIP11, CRABP2, C19orf33, DNAJB4, RHOC, EMC4, OSGIN1, GPRC5A, PPP1CC, TOMM40, MAFG, TAF7, ZFAND3, TUBA1C, RIOK2, COQ7, SS18, DCAF7, NFKBIE, PHC2, ISCA2, NOP53, UBE2S, DTL, PLPP2, THBS1, CASTOR2, TRIB1, WNK3, RNF4, SLC6A9, PHLDA2, HMMR, NFIL3, BMPR1A, CD34, KIF20A, NADSYN1, CYB5B, HSPA6, RLIM, SLC7A5, ARL5B, PCYT1A, MYC, GPAA1, ERF, MLH1, AOX1, DDX56, ARRB1, HSPA1A, PLPP1, SMPDL3B, LIAS, CCN1, SESN2, CENPU, LENG1, CDKN1A, DYNLT1, ENO2, EBP, MEA1, MTFP1, BAIAP2L1, CDC25B, GOPC, SELENOK, DDA1, CTDSP1, SEC62, TIAL1, COBLL1, ZNHIT1, DNAJA4, CBX1, RUSC1, MCL1, SPPL2A, DEPDC7, CCND1, EIF2B1, CKAP2L, PHC1, NSA2, CD59, CDC42EP2, GPC6, BAG3, TNKS, CHMP4B, SMARCD1, EGR1, RMI2, MCMDC2, PDLIM2, PNPO, GON7, KRT16, PNMA2, NAA50, HEXIM2, NPM1, SORT1, BMS1, PHAF1, MRPL32, STT3B, MRPS6, ODR4, NUP155, HDDC2, MT1F, HEG1, COMMD6, MT-CYB, KLHL11, PTS, SACK1D, CENPH, KIF20B, NEDD4L, AMOTL2, SIAH1, PDF, BTF3, HSPA1L, GNL2, PRR11, MAGOHB, PRC1, TRIAP1, TXNL4A, DOK1, LOXL4, CLPTM1L, SNRPC, RNF115, MKRN2, WDR81, CERS2, NAB2, CENPF, CCND2, ZBTB35, HMG20B, GNG10, MIS18BP1, CKS1B, KIF2C, ORC3, LGALS8, CENPE, RLN1, NDUFV3, SPART, BCAR3, MB21D2, MRPL16, DNAJB6, STT3A, ZNF22, PHYH, B4GALT1, SHCBP1, TDRD3, EDF1, PHPT1, TRIML2, SNAPC1, RIOK3, ID1, RFPL4A, CDC42EP3, LBH, UCK1, VAMP3, CGAS, PRKAB1, PSEN1, ANXA13, CEP170B, ALKBH1, SRSF5, EBNA1BP2, TMED4, MED6, NECTIN3, SFT2D3, PABPC3, HSCB, ANLN, ITGA2, MCM10, TMEM33, CCDC14, MACF1, C6orf120, SLC5A6, CTCFL, VPS26A, AP4B1, UROS, CA2, DUSP11, PUS10, STK40, CLK1, RARA, GTSE1, DCAF5, IPO11, TXNIP, RNF216, NMI, TSPYL2
Column: 42003_2024_6803_MOESM4_ESM.xlsx-Final_hit_lists_for_analysis-E2D1C85A_aCS3V33R_hits

Genes (58): NFKBIL1, HSPA1L, DNAJA4, ACD, DNAJB1, EIF3K, STK35, ARG2, GGNBP2, MYO18B, DIP2A, SCEL, ABCB1, ID1, PLEKHF2, ZNF410, SVIL, MRPL16, ZFP36L1, POLR2K, ASB1, SLC15A3, WDR73, MPDU1, LAGE3, PTER, H2AC21, CLIC2, TRIML2, SDK2, KRT80, APOBEC3B, NDUFB6, MACIR, VHL, TNRC18, HSPA1A, BAG3, DNAJC13, RPS6KA4, SNAP23, SLFN14, LTBP2, WBP2, MCM10, GPRIN1, CDC45, RPL35, CMAS, CENPH, SEPHS2, GEMIN8, DNAJB6, HSPA6, RBM4, OPA3, ELOA, LRRC42
Column: 42003_2024_6803_MOESM4_ESM.xlsx-Final_hit_lists_for_analysis-VHL_aCS3V33R_hits

Genes (57): SLC7A5, PM20D2, TRPS1, YBX3, NCF2, FHL2, IQGAP1, STK26, TMED9, TUBA1C, RAB7A, AGO2, MAT2B, TF, PRRC1, LRRC45, TSC1, ID1, DDAH1, SRPRA, ROR1, DPH2, POU2F1, MGA, APBB2, RRM2, XPR1, KCNAB1, NHSL3, GNL3L, BNIP3L, POMK, MMP2, SCOC, ARF5, HNMT, PSD3, ANKRD52, CEMIP2, ATF2, TGFBR1, APIP, MPRIP, PLAU, MCFD2, RANBP1, PIK3C3, SPRYD4, GOLPH3L, ANTXR1, TNRC6B, RHBDF1, RPE, RPP30, HINT1, ATPAF1, NAA16
Column: 42003_2024_6803_MOESM4_ESM.xlsx-Final_hit_lists_for_analysis-SHP2_siRNA_hits

Genes (243): SLC38A1, HSD17B4, SMC2, VCAM1, LRRK2, SUPT16H, PCDH7, FMR1, CD33, BCKDHA, STYK1, TOMM22, ACBD3, PDCD6IP, MAPK3, NTRK2, ROR2, ABCE1, TOP2A, CDC42, CDC37, DSC2, LTK, MRPL43, DST, MPZL1, DDX27, ERBB3, FRS3, KARS1, FLOT2, CYP1A1, PDGFRA, MRPL4, RBM14, MRPS31, SH2B2, SIGLEC5, PWP1, GOPC, ERBIN, EPHA1, FGFR2, HSPA1A, FGFR1, SELE, BEX1, RANGRF, RAB1B, WDR6, NTRK1, FTSJ1, AIP, DDX54, TRIM32, LGALS3, AXL, PIK3R2, HGS, COL11A2, CD244, CAV1, EPHA5, SHC1, EPHA4, NSUN5, FAM171A1, CCKBR, MRPL37, SYAP1, KSR1, UNC45A, BLZF1, MACROH2A1, EGFR, DOK1, MRPS6, SOS1, USP9X, FGFR3, HNRNPA3, LMTK1, PRNP, TRMT2B, PABPN1, STAT1, CNBP, FCGR2B, H2BC10, PYCR2, HNRNPUL2, KIR2DL3, GARIN5A, FLT1, CRKL, MYO6, LEPR, NOTCH2, NHERF1, ANKRD26, NDUFS3, LGALS9, INSR, RPIA, TCEAL1, DLG5, SIT1, AR, SLAMF1, RABEP1, GRB2, SRSF9, DMRTC1, NUDCD3, ZNF326, ERBB4, NBEA, DNAJB11, MET, NXT2, PIK3R1, NOSIP, PKP2, PPFIA1, LSR, MRPL1, GRSF1, IRS1, RAI14, SLAMF6, GMNN, NEB, MRPL28, SLC4A1, RYK, IGF1R, SRC, MRPS9, CCDC88A, ORMDL3, PLCG1, LNX1, MRPS30, FSD1, RAB8A, PTK7, TEK, EIF2S2, SFXN1, PDCD1, LUM, BAIAP2, PECAM1, FGFR4, GPX7, PPA1, GTF2A2, DLST, IMMT, SRSF10, PXN, BTLA, MPRIP, EPHA7, KIR2DL1, EPHA2, TMEM220, TLK1, DDI1, DDX39B, GOLGA3, TNFRSF1A, KDR, GOLGA2, SIRPA, SPRY1, THEMIS, CD300A, GAB2, BCKDHB, SGCG, PTK2, SERF2, HYOU1, ITGB3, ALK, KIT, SERPINF1, FLT3, ERBB2, TNIK, GAB1, ANXA1, TECR, PLEKHM3, MSN, DSG2, CNP, PTPN13, YARS1, NTRK3, IQCB1, FCGR2A, SAFB2, PAF1, CTDSP1, CSF2RB, SAP18, POU2AF1, BEX2, CAT, PLEKHA4, DDR1, SBDS, SNRNP27, CANX, SAFB, SSRP1, MRPS5, FRS2, CDC73, PIK3R3, STT3A, SLN, SUMO2, MPIG6B, GTF2E2, PNCK, CDCA3, NSUN2, OVCA2, GGA3, TRIP11, NAA50, CTR9, FGB, SUPT5H, MED21, PDIA4, GORASP2, GOLGB1, PDGFRB, EIF2S1
Column: 42003_2024_6803_MOESM5_ESM.xlsx-Sheet1-SHP2_interactors

Genes (19): CDCA3, SHC1, HSPA1A, RAB8A, FAM171A1, DOK1, SRSF10, DLG5, STT3A, CTDSP1, GTF2A2, NAA50, OVCA2, SAP18, EGFR, GOPC, MPRIP, MRPS6, PIK3R1
Column: 42003_2024_6803_MOESM5_ESM.xlsx-Sheet1-Unnamed_12

Genes (599): SOCS3, JADE2, CDC26, TRIM65, SENP7, PJA2, RNF149, CUL3, HECTD3, NPR1, UBE2Z, UBE2B, PEX2, BRAP, MEX3D, DCAF6, FBXW10, TRIM10, FBXO44, TTC3, SENP1, MGRN1, UBB, TRIM39, FBXO7, CHFR, FBXL5, ASPH, KLHL15, UBR3, KLHL17, ZBTB32, ARK2C, RNF103, TRIM16, ZBTB39, COPS5, FBXW4, UBE2M, ASB14, USP25, XIAP, TRIM14, COMMD1, RNF181, RNF182, TRIM44, RNF135, ASB8, TRPC4AP, SENP6, PHIP, RFWD3, NEDD4, KCTD18, KLHL7, UBE2I, WDTC1, FBXW7, MID2, RSPRY1, GAN, CCNF, CCNB1IP1, ZBTB11, ASB17, BTBD10, OTULIN, SENP3, USP8, RNF34, DESI1, FBXL7, KLHL33, COPS2, SPOP, FBXO27, USP30, ASB18, KLHL18, UBE2O, FBXL22, ASB3, FBXO24, CBLL1, FBXO10, STAMBP, RNF11, HERC1, WSB2, TRIM63, CBX4, FBXL6, ISG15, COMMD8, MOCS3, BAP1, UBE2H, RNFT1, HECW2, UCHL1, ZUP1, RNF186, BARD1, HLTF, BIRC6, ZRANB1, TRIM4, FBXO16, GABARAP, RHOBTB3, TRIM29, TRIM11, ZBTB22, FBXL18, CUL5, TRIM35, RNF180, COMMD3, SOCS4, ZBTB8A, RNF146, TMEM129, RBBP6, ABTB1, UBE4A, ZBTB44, ABTB3, USP21, NACC2, ASB10, UBR4, RNF167, TRIM25, UBE3D, UCHL3, CDC20, GPS1, COMMD10, MDM2, UNKL, USP34, FOXL2, BTBD8, CDC23, RNF43, PSMD14, FBXO11, DET1, WDR70, HACE1, DZIP3, RNF25, TRIM46, RNF111, GLMN, ZFAND4, RBX1, TRIM71, CUL9, ATG12, DCAF8, ELOC, PML, TRIM45, DCAF12, PPIL2, TRIM40, YPEL5, RNF26, DCAF16, DCUN1D3, CBLC, ZBTB7A, LRSAM1, DCAF11, KLHL10, FBXL8, RNF19B, CBL, IVNS1ABP, COPS4, MKLN1, USP47, FANCL, CCDC22, BTBD7, CBLB, KLHL21, CDH1, RAD18, FBXO43, DCAF13, UBE2K, RNF138, KLHL14, FBXL15, USP17L2, AIRE, FBXO28, RNF8, ASB13, RNF6, ANAPC16, SPSB3, USPL1, FBXW9, ZBTB33, WDR26, BRCA1, FBXL14, RNF130, ZBTB6, RNF133, KBTBD11, ASB4, SART1, HECW1, RAG1, UBE2G1, CAND2, CDC27, DDB1, CUL1, FBXW5, MIB1, ABRAXAS2, TRIM58, MAP3K1, COP1, PEX10, RNF145, TRIM59, ZBTB41, TRIM72, TOR1AIP2, UBE3A, ABTB2, FBXO31, TRIM68, UBOX5, KLHL31, ZBTB48, PJA1, FEM1B, RNF217, FBXO2, KLHL36, E4F1, STUB1, LRRC41, USP2, UBE2N, RNF112, COMMD9, MYLIP, UBXN7, TRIM47, ZBTB9, UBD, RANBP2, ASB1, TRIM28, KCTD3, FBXO36, CNOT4, DCAF1, TRAF5, OTUD5, TRIM32, FBXO45, TRIM66, RNF114, TRIM69, USP15, TRIM5, CRBN, KLHL28, RNF125, UBE2Q1, UBE2L3, WWP1, ASB2, FBXO15, VCPIP1, RNF152, UBE3C, TRIM41, SOCS5, KLHL11, ZSWIM8, DCAF17, UBE2U, RNF183, WDR76, RNF157, ZBTB45, SKP1, ZBTB1, FBXW2, WWP2, MPND, STAMBPL1, DESI2, CAND1, ATG7, COMMD4, RNF144A, TRIM56, TRIM8, FBXL16, FBXO42, WSB1, FBXO47, ZBTB26, ZBTB34, TSPAN17, KCTD11, NHLRC1, HECTD4, DTL, UBP1, ZBTB25, RLIM, FBXO33, ZBTB47, SENP5, RCHY1, ZNF451, RNF14, ID1, KLHL22, NFX1, UBA6, RNF139, MAEA, USP28, NSMCE2, ASB9, KLHL23, PEX12, NEURL3, SENP2, ZBTB46, FBXO30, HERC2, TRIM54, PIAS4, BTBD16, KLHL38, TRAF2, COMMD7, FBXO9, ZNF598, ATG3, FBXO39, USP43, ANAPC10, TRIM13, UBR5, BFAR, COMMD2, UBAC2, FBXL19, COPS8, TRIM7, LRR1, DDB2, ZBTB3, FBXO3, KCMF1, CYLD, RNF4, HECTD1, TRAIP, PIAS2, TOPORS, ASB5, DCST1, MYSM1, SENP8, KBTBD3, OBI1, UBE2S, ANAPC13, MUL1, TRAF6, KLHL6, SPSB2, ANAPC5, HUWE1, UFM1, MID1, RNF122, ANKRD9, PRPF19, SAE1, FBXO4, RNF128, DDRGK1, ANAPC15, FBXO17, CUL2, ZFP91, HECTD2, LTN1, RNF187, FBXL13, USP7, RNF19A, ZNRF4, PIAS3, OTUD3, ATG10, UBE2T, UBE2C, TRIM23, UFL1, ANKIB1, AREL1, MYCBP2, KBTBD4, TRIM33, COPS3, DCAF15, UBE3B, NEDD8, FBH1, TRIM17, KLHL30, ARMC8, ASB12, BTBD9, SKP2, KBTBD8, UBAC1, RNF13, MDM4, SIAH1, RNF213, CISH, DCAF7, DDA1, PRKN, KLHL8, UHRF2, RNF166, SLX4, ANAPC11, ARIH1, RNF113B, ASB7, KLHL29, KBTBD2, KLHL27, SHARPIN, COMMD5, SOCS2, CUL7, KCTD21, TRIM75, DIABLO, GID4, USP31, FBXO22, UBC, UBE2F, RNF31, KLHL34, KLHL32, ZBED1, HERC4, ELOB, ARIH2, KLHL26, RNF168, ITCH, RNF5, CBLL2, SIAH2, SHPRH, FBXO38, TRIM62, USP19, FBXO5, USP14, UBE2J2, UBE2W, TRIM24, FBXO40, RNF170, DCAF5, USP40, URM1, KLHL12, FBXO34, RNF169, ZBTB40, UBE2J1, KEAP1, GID8, TRIM26, ZBTB43, UBR2, KCTD9, SYVN1, ZBTB16, TRAF7, ASB11, TRIM38, FBXO41, OTUB1, ASB16, ZBTB5, ZBTB24, FBXO8, BRCA2, ZBTB2, RBCK1, HERC3, GMCL1, TRIM31, UBA5, KBTBD13, FBXL3, KCTD6, RNF123, LMO7, UBA3, NSMCE1, UBE2L6, USP3, FBXW8, UBE2G2, UHRF1, ZBTB20, ZSWIM2, AMFR, FBXL12, RNF20, PIAS1, RNF216, TRIM15, APC2, LZTR1, TRIM27, UBR1, VHL, TRIP12, COMMD6, TRIM21, FBXO46, TRIM42, RNF220, UBR7, UFC1, ZNRF3, RAD51, UBE4B, CDC16, FBXO21, NEDD4L, ZBTB4, ZBTB12, UBE2A, USP10, ASB6, RNF41, ZBTB38, COPS6, FBXO6, BRCC3, TRIM52, SOCS1, UCHL5, LMBR1L, TRIM36, USP1, ASB15, ZBTB10, TRIM55, BABAM2, DCAF10, OTUB2, KBTBD12, KLHL20, ATXN3, ERCC8, DCAF4, ZBTB37, NAE1, ZBTB17, NFXL1, UBA7, TNFAIP3, USP48, FBXL17, TRIM37, FBXL4
Column: 42003_2024_6803_MOESM6_ESM.xlsx-Hits_matching_UPS-UPS_pathway

Genes (10): COMMD8, ID1, UBE2S, PIAS4, OTUB2, DCAF7, RNF11, CUL7, UBE2T, SIAH1
Column: 42003_2024_6803_MOESM6_ESM.xlsx-Hits_matching_UPS-E2B_aCS3_UPS_hits

Genes (13): DCAF7, ID1, UBE2S, COMMD2, NEDD4L, FBXO3, RLIM, CNOT4, TRIM24, FBXO11, TRIM56, CDC20, UBE2T
Column: 42003_2024_6803_MOESM6_ESM.xlsx-Hits_matching_UPS-E2D1_aCS3_WT_UPS_hits

Genes (20): USP40, DCAF15, FBXO3, TRIM56, RNF181, NFX1, CBL, RLIM, UBE2S, ID1, NEDD4L, DCAF8, HUWE1, RNF216, CBLB, UBE2T, TRIM27, DCAF10, MUL1, RNF4
Column: 42003_2024_6803_MOESM6_ESM.xlsx-Hits_matching_UPS-E2D1_NSa5_WT_UPS_hits

Genes (9): ID1, NSMCE2, DCAF7, MAP3K1, PIAS4, RNF11, UBE2S, UBE2T, UBE2B
Column: 42003_2024_6803_MOESM6_ESM.xlsx-Hits_matching_UPS-E2D1_aCS3_F62A_UPS_hits

Genes (28): TMEM129, UBE2W, NFX1, NEDD4L, UBE2C, KLHL21, MUL1, TRIM56, DCAF15, ID1, UFM1, FBXO11, UBE2E1, UBE2S, ELOB, FBXO3, RNF181, RLIM, RNF216, CBLB, UBE2E2, NEDD4, DCAF7, UBE2T, CDC20, TRIM44, CNOT4, OTUD5
Column: 42003_2024_6803_MOESM6_ESM.xlsx-Hits_matching_UPS-E2D1_aCS3_V33R_UPS_hits

Genes (17): DCAF4, RNF111, RNF149, DZIP3, DCAF5, UBE2S, SIAH1, TRPC4AP, FBXO11, RNF4, WDR76, CUL7, DCAF7, RNF216, RLIM, ID1, DCAF15
Column: 42003_2024_6803_MOESM6_ESM.xlsx-Hits_matching_UPS-E2D1_aCS3_C85A_UPS_hits

Genes (26): TRPC4AP, DCAF5, MAP3K1, RNF216, SIAH1, COMMD6, CDC20, RNF4, DZIP3, DTL, UBE2B, FBXO11, ELOB, DCAF7, UBE2C, CUL7, RNF11, NEDD4L, DCAF10, DDA1, RNF111, UBE2S, ID1, DCAF4, RLIM, KLHL11
Column: 42003_2024_6803_MOESM6_ESM.xlsx-Hits_matching_UPS-E2D1_aCS3_C85A_V33R_UPS_hits

Genes (10): RNF138, SIAH1, OTUB2, UBE2B, MAP3K1, TRIM13, NSMCE2, ASB1, ID1, PIAS1
Column: 42003_2024_6803_MOESM6_ESM.xlsx-Hits_matching_UPS-VHL_aCS3_WT_UPS_hits

Genes (60): CNOT4, UBE2E1, CBL, UBE2T, PIAS4, UFM1, OTUB2, FBXO11, DCAF10, RNF11, UBE2S, UBE2C, RNF138, DCAF4, DTL, TRIM44, DCAF5, NSMCE2, UBE2B, NFX1, CDC20, SIAH1, TRIM56, COMMD6, RLIM, TMEM129, KLHL11, RNF111, RNF149, CUL7, DCAF8, UBE2W, OTUD5, TRIM13, NEDD4L, NEDD4, ELOB, UBE2E2, KLHL21, DZIP3, TRIM27, COMMD2, TRIM24, USP40, HUWE1, RNF216, DCAF7, COMMD8, MUL1, DDA1, FBXO3, RNF4, CBLB, MAP3K1, WDR76, RNF181, ASB1, TRPC4AP, PIAS1, DCAF15
Column: 42003_2024_6803_MOESM6_ESM.xlsx-Heatmap-Data_used_to_create_heatmap_-_log2FC_values

Paper: PMC11415077 (part 2 of 2)
